Paper: PMC8357728
Gene lists read by software from the paper's tables and supplementary files (Rummagene). Names were converted to human gene symbols, whatever the organism studied; row order is not kept.

Column: 10549_2021_6305_MOESM1_ESM.xlsx-Supplemental_Table1-Unnamed_1
Caption: Supplementary file1 (XLSX 56 kb)
Genes (39): ATM, PMS2, MSH2, RET, RAD50, NBN, AXIN2, PTEN, BRIP1, CDH1, MLH1, VHL, AR, RB1, STK11, TSC2, FH, MET, APC, CDKN2A, PTCH1, BRCA1, EPCAM, ERCC2, HRAS, TP53, SMARCB1, PMS1, RAD51C, PALB2, CDKN1B, CHEK2, BARD1, NF1, MSH6, BRCA2, DICER1, TSC1, RAD51D

Column: 10549_2021_6305_MOESM1_ESM.xlsx-Supplemental_Table_2-Gene
Caption: Supplementary file1 (XLSX 56 kb)
Genes (530): CD1D, GTF2I, XRCC3, TUBB4B, PHB1, H3C2, TACC3, ERCC3, WDR89, SMARCA1, CDC27, KDM6A, NUSAP1, ZNF483, NEUROD6, ARID1A, HSD17B3, MSH3, PMS2, CUL4B, CD276, PPP6C, AMER1, PALB2, SULT2A1, GCKR, SETBP1, PIK3R2, SRSF2, ERVW-1, INPPL1, IRF6, FANCF, LEMD2, IL7R, CHEK2, PPM1D, CYP2C18, EIF1AX, CPNE4, RBM10, CENPA, PKD1, FOXA1, KIF1A, STX2, PIM1, ACO1, MYH9, MAX, SCAF4, TSHR, FGFBP1, ZNF620, BMPR1A, TCF7L2, U2AF1, NUP93, MGA, PGR, MYOCD, OMA1, NQO2, TLR4, ABL1, TRIM33, CD79B, SPEN, DHX9, SLC49A4, EP300, PIK3CA, PDSS2, MORC4, MAP2K1, H1-2, RXRA, BIRC5, APOL2, PDS5B, MED23, RNASEL, POLRMT, FGFR3, MSH2, MXRA5, TSC1, ACVR1, RPL22, SLC26A3, QKI, NFE2L2, CD28, PRF1, NUP210L, MYD88, EEF2, EPCAM, ACVR2A, CDK1, MAP3K1, DNER, OR4A16, ERCC5, TP53, SEPTIN12, NIPBL, CNKSR1, WT1, POU2F2, PRSS3, SGK1, CCDC120, TPX2, HLA-A, ALPK2, KRT222, TOP2A, NCOA4, PTEN, CBFB, MUC17, NR1I2, FOXA2, RNF43, NSD1, TRIM23, ZNF133, BCLAF1, HSD3B2, EZR, CTCF, SMAD2, SNX25, CD27, HMMR, EGR3, RAC1, DAZAP1, FBXW7, GNPTAB, SUFU, ICOS, CYP1B1, SIRT4, XPO1, FANCE, FANCC, INTS12, DNMT3A, SBDS, LCTL, STAG2, DDB2, ZC3H12A, SERPINB13, TBC1D12, MET, TNFRSF14, BTLA, FGFR1, CYP2C9, NF1, ASXL2, CASP8, RPS15, EEF1A1, HGF, MTOR, ZMYM3, CYP3A4, ZRANB3, RAB40A, EXT1, NF2, SIN3A, JAK1, C3orf70, IPO7, ALB, NBN, EPHX2, PHOX2B, NPM1, CCND1, ARID5B, B2M, CTNND1, GPS2, IDH2, CYLD, ABCB11, GNAS, ERCC2, ASXL1, ALK, CTLA4, CD70, TNFRSF9, ZNF276, RET, TAP1, POLQ, MBD1, BRAF, CHD3, EPHA2, BRD7, H3-3A, MPL, RNF111, SMARCA4, KDM5C, KIF1B, WRAP53, PCBP1, RHEB, ESR1, TCP11L2, ELAC2, TENT5C, FANCG, ZNF471, FH, GRIN2D, EIF2S2, AR, CUX1, TXNDC8, SDHAF2, APOB, ADNP, BCL2, PURG, CCDC6, APC, BCL2L11, UNCX, ERCC4, PDCD2L, RSBN1L, TSC2, ATM, MED12, TTLL9, CDK4, IDH1, RAD51C, KIT, KIR2DL4, SETDB1, CD82, SF1, XRCC2, FGFR2, PHF6, ABCC1, CUL1, PCM1, KRAS, ARID1B, THRAP3, KANSL1, EGFR, MYCN, MACF1, PDCD1, CD40, ABCB4, SOS1, BUB1B, ING1, USP9X, TM4SF4, EPAS1, H4C5, CDC20, BUB3, CUL3, RAF1, AJUBA, PMS1, IL2RB, SOX17, TRIM24, SF3B1, WASF3, AZGP1, CDC73, TNFRSF18, SDHB, CDKN1A, PRDM1, NCOR1, XPC, CDK12, CYP2E1, SRD5A2, ERBB2, C7, CARD11, ACVR1B, RUNX1, WHR1, CHD8, GNAQ, RAD51, CREBBP, KEL, ELOC, DIAPH2, OTUD7A, VSIR, RECQL4, SMAD4, BRCA1, OR52N1, BRCA2, LAG3, TAF1, GPC3, PTCH1, IL6ST, NUP133, PBRM1, MYB, SLC4A5, NOTCH1, KMT2C, AKAP11, NOTCH2, CNBD1, DERL3, SETD2, PTPRD, FLCN, TIMM17A, TENT5D, BARD1, POU2AF1, RPL19, RB1, CDKN1B, TP53BP1, PRC1, ERBB4, TGFBR2, CHD4, ATRX, TNF, MRE11, BCOR, NSD2, STK11, FAT1, PPP2R1A, KLF5, MEN1, MICAL2, ATR, CYP51A1, MSR1, ALKBH6, SMC3, MYC, LMO1, MUTYH, ABCB1, MXI1, CEP55, EPHA3, AKT1, ORMDL1, ZNF180, RPL5, PDGFRA, PRCC, RHOB, GOT1, XPA, RRAS2, HRAS, PTPN11, GOLGA5, SDHC, ARHGAP35, NR1I3, COL5A1, SLC1A3, HUWE1, BAP1, CREB3L3, CIMIP2A, RPS6KA3, HAVCR2, CYP7A1, RARA, GNA13, ABCG5, IDO1, CAP2, CIC, RHOA, SOX9, CEBPA, JAK2, RPS2, SMARCB1, RAD51D, MPO, CEP76, DIAPH1, SLC44A3, VHL, BABAM2, RASA1, SDHD, IRF2, TMEM127, HLA-B, DIS3, TOE1, FUBP1, ATP5F1B, FRMD7, VTCN1, GSTP1, MGMT, PTMA, TRAF3, FANCD2, AURKA, DNAH12, SELP, CYP4V2, UGT1A1, GUSB, XIRP2, BLM, SPTAN1, ELF3, PIK3R1, TXNIP, KLLN, ODAM, BRIP1, PLXNB2, PRKAR1A, ADORA2A, TENT4B, RIT1, FLT3, LATS1, MAP2K4, HNF1A, SMC1A, GATA3, PTPRC, MUC6, ZNF750, PIK3CG, BHMT2, NBPF1, KLHL8, PSIP1, FANCA, IRF4, ITPKB, H3-5, FLNA, EZH1, CYP20A1, HSP90AB1, KMT5A, HNF1B, NRAS, AXIN2, EXT2, ZFHX3, ZFP36L1, TBX3, NTRK1, AXIN1, ARID2, CCNB2, RAD50, MAPK1, PLCG2, KLHDC8B, CTBP2, MSH6, TBL1XR1, FLG, DICER1, POLE, CENPF, DDX5, SPOP, ATF7IP, ERBB3, KEAP1, CACNA1A, TNFRSF4, CYP3A5, MLH1, UBE2C, CDKN2A, SACS, EZH2, CNOT9, MAP4K3, RAD21, ANK3, H1-4, ASPM, DDX3X, CYP4F11, MAP3K4, PIK3CB, ARAF, TET2, FOXQ1, CTNNB1, ATXN3, JAK3, PAX5, CYP1A2, NTN4, CDH1, KMT2A

Column: 10549_2021_6305_MOESM1_ESM.xlsx-Supplemental_Table_2-NCI
Caption: Supplementary file1 (XLSX 56 kb)
Genes (461): BRAF, THRAP3, CUL1, NTN4, POLRMT, RPS2, CARD11, MSH2, CNOT9, RAD21, IRF2, CENPF, CCDC120, RPL5, MET, PBRM1, PDCD2L, SOX9, CYP4V2, ATP5F1B, LAG3, TNF, PDSS2, MPO, MGMT, ICOS, CCNB2, FLT3, CUL3, ARHGAP35, ABCG5, IRF6, XRCC2, SEPTIN12, MED23, SOS1, VSIR, FOXQ1, ERBB2, TRAF3, BIRC5, ATXN3, CBFB, CD27, NF2, BUB3, BTLA, OR52N1, BABAM2, PRKAR1A, XIRP2, PRC1, ALPK2, SMC3, ARID5B, ING1, TRIM23, H1-2, ALK, EPAS1, EEF2, CPNE4, CD28, BCL2, FLNA, FGFR1, SGK1, TACC3, H3-3A, FOXA2, GNPTAB, CACNA1A, SLC1A3, UNCX, BRIP1, RNF111, LATS1, ERBB4, MAPK1, NRAS, ASXL1, PTPRD, ARID2, SF3B1, RPL19, KMT2A, KRT222, NSD2, H3-5, SF1, RHEB, CYLD, PALB2, STAG2, AKAP11, COL5A1, SERPINB13, HRAS, POU2F2, MUC6, BRD7, IPO7, CASP8, SIRT4, KDM6A, NSD1, KDM5C, JAK1, TGFBR2, MAP3K4, ANK3, KMT2C, SMC1A, CHEK2, KEAP1, ACVR1, ZMYM3, SETD2, TTLL9, CYP3A4, ABL1, CD79B, SPOP, ZNF620, PIK3CG, APOB, CYP1B1, B2M, TENT5C, EP300, FOXA1, INPPL1, EPHA2, KRAS, PSIP1, NUSAP1, ZNF471, MAP2K1, ACO1, AXIN2, ATR, WDR89, CREBBP, PMS1, CDH1, RAC1, JAK3, CTBP2, HSP90AB1, AKT1, FLG, TCP11L2, ZNF483, VHL, CTNNB1, HUWE1, C3orf70, MTOR, AJUBA, ODAM, ZNF133, NOTCH1, DNAH12, TOP2A, SRSF2, TET2, IL6ST, TBC1D12, TNFRSF4, SPTAN1, ELF3, DNMT3A, GRIN2D, MXRA5, GATA3, DHX9, RNF43, BCOR, MED12, AMER1, NBPF1, HLA-B, PPP2R1A, RAF1, ZFP36L1, NCOR1, KLHL8, RPS15, SLC26A3, CEP55, MYB, ZNF180, CTCF, IDH1, DIAPH1, RIT1, CEP76, PMS2, CNBD1, PAX5, CYP4F11, TENT4B, PTPRC, PGR, NR1I3, IL2RB, MAX, RAB40A, U2AF1, XPO1, POLE, CYP20A1, ABCC1, SLC44A3, ZRANB3, AR, ZFHX3, PIK3CA, KANSL1, CREB3L3, CYP3A5, IDO1, NUP210L, DDX3X, APC, IRF4, OMA1, EEF1A1, GOT1, SCAF4, HLA-A, CTNND1, MAP2K4, BHMT2, AZGP1, CDKN1A, TM4SF4, MYD88, BRCA1, QKI, MBD1, ATF7IP, NIPBL, CDC27, CUL4B, RXRA, EZH1, DICER1, MYC, ZNF750, NPM1, CCDC6, H4C5, GPS2, MRE11, MACF1, GUSB, KEL, EPHA3, ABCB4, PIK3CB, PIK3R1, TUBB4B, RASA1, TCF7L2, H3C2, HGF, MYOCD, MSH6, KIT, DDX5, RB1, PTCH1, OTUD7A, LCTL, CDK1, TNFRSF18, STK11, RAD51C, FGFR2, SETBP1, RPL22, PPM1D, EZH2, GNA13, EPHX2, CIC, MAP3K1, ADNP, FUBP1, CD1D, TP53BP1, ARID1A, PDS5B, KIF1A, TNFRSF14, TP53, TSC2, PTEN, H1-4, MAP4K3, ASXL2, VTCN1, TBX3, CD276, PLXNB2, ELOC, BRCA2, CYP2E1, ACVR1B, UGT1A1, TXNDC8, SMAD4, ERVW-1, IDH2, OR4A16, CYP2C18, PPP6C, PHF6, MORC4, NFE2L2, ERCC2, TENT5D, CHD3, CUX1, MUC17, ALB, CDKN1B, RPS6KA3, RBM10, FBXW7, EIF1AX, GNAS, SPEN, TIMM17A, RHOB, RRAS2, PCBP1, ERBB3, TNFRSF9, NUP133, ARID1B, SETDB1, EZR, TSC1, BARD1, MGA, CDK12, CIMIP2A, RAD50, USP9X, AURKA, CHD8, SIN3A, SOX17, PDCD1, SMARCA4, RHOA, WT1, TXNIP, RAD51D, CDKN2A, TAF1, TLR4, PRDM1, IL7R, CYP1A2, INTS12, LEMD2, ACVR2A, PTPN11, ADORA2A, SNX25, ESR1, BAP1, NOTCH2, CCND1, SMARCA1, CEBPA, CYP2C9, ATRX, RSBN1L, GSTP1, FGFBP1, CHD4, SLC4A5, SELP, MICAL2, RARA, ARAF, PIM1, SMARCB1, ASPM, SMAD2, WASF3, GCKR, STX2, NR1I2, CDK4, DNER, CYP7A1, RUNX1, PTMA, MYH9, UBE2C, PLCG2, AXIN1, FGFR3, KIR2DL4, BCLAF1, CTLA4, ATM, APOL2, SULT2A1, MLH1, PDGFRA, SACS, GTF2I, FAT1, DAZAP1, EIF2S2, CDC20, HAVCR2, POU2AF1, EPCAM, CENPA, ALKBH6, CD40, DIAPH2, TPX2, CD70, JAK2, KLF5, ZC3H12A, ABCB1, WHR1, DIS3, NF1, PIK3R2, MSH3, EGR3, TBL1XR1, KMT5A, PRSS3, RET, GNAQ, TAP1, CAP2, FRMD7, NUP93, MYCN, BCL2L11, ABCB11, NBN, EGFR, CNKSR1, ITPKB, POLQ, CYP51A1, NEUROD6, C7

Column: 10549_2021_6305_MOESM1_ESM.xlsx-Supplemental_Table_2-BGI
Caption: Supplementary file1 (XLSX 56 kb)
Genes (123): TRIM24, KLHDC8B, APC, PURG, ZNF276, EXT1, SMARCB1, ERCC3, CDC73, EGFR, PHOX2B, DERL3, RAD51, HNF1B, HSD3B2, CDH1, TMEM127, XRCC3, SUFU, RAD50, MET, MAX, MPL, CDKN1B, MSH2, KIT, SDHD, BLM, WRN, SDHB, ATM, GPC3, PTCH1, EPCAM, FANCD2, RAD51C, CHEK2, KIF1B, BUB1B, PKD1, SDHC, NF1, BRIP1, ERCC2, TRIM33, TOE1, XPC, MRE11, FH, FLCN, MXI1, NTRK1, DICER1, BARD1, ERCC5, PMS2, MLH3, MUTYH, PDGFRA, PRCC, PTEN, PHB1, HSD17B3, ALK, WT1, XPA, BMPR1A, TSC1, RECQL4, RET, GOLGA5, HMMR, AXIN2, BRCA1, MLH1, WRAP53, FANCC, FANCA, MSR1, PRKAR1A, EXT2, PALB2, SRD5A2, NCOA4, RB1, SBDS, ERCC4, CD82, VHL, TP53, BRCA2, FANCG, MEN1, PMS1, SDHAF2, DDB2, PRF1, SMAD4, NF2, SLC49A4, HNF1A, ELAC2, PPM1D, NQO2, LMO1, PCM1, CDK4, RNASEL, STK11, ZFHX3, CCDC6, MSH6, FANCE, NBN, TSC2, AR, TSHR, CYLD, HRAS, ORMDL1, FANCF, KLLN, CDKN2A

Column: 10549_2021_6305_MOESM1_ESM.xlsx-Supplemental_Table_3-Gene
Caption: Supplementary file1 (XLSX 56 kb)
Genes (18): BARD1, PTEN, FH, MUTYH, TP53, MSH2, NF1, SDHB, RET, PALB2, ATM, PMS2, MSH6, MLH1, BRCA1, AXIN2, BRCA2, CHEK2

Column: 10549_2021_6305_MOESM1_ESM.xlsx-Supplemental_Table_5-Number_of_Unique_Variants_in_High_Penetrance_Genes
Caption: Supplementary file1 (XLSX 56 kb)
Genes (5): PTEN, BRCA2, PALB2, BRCA1, TP53
